Gene lists read by software from the paper's tables and supplementary files (Rummagene). Names were converted to human gene symbols, whatever the organism studied; row order is not kept.

Genes (7): POMT2 TMED8 COL6A3 SLC35F5 KLF12 RYR3 NAALADL2
Column: v1.xml-Table_1-D_Irish_Plus_Independent_Case_Control_Meta-analysis

Genes (9): NAALADL2 ECT2 POMT2 COL6A3 SLC35F5 RYR3 KLF12 TMED8 SPATA16
Column: v1.xml-Table_2-A_GWAS_and_literature

Paper: PMC5404949
